Source: Rummagene, which extracts columns of genes from supplementary tables. Genes are given as human symbols even where the study used another organism, and not in the table's order.

Genes (9): ADAM10, ADAM12, ADAM17, APBB1, APBB2, APP, APPBP2, NAE1, RTN1
Column: srep23914.nxml--Gene
Caption: PRUNE2. We also found several APP binding and metabolism related genes in several conditions (**Table 1**)  APP-interacting genes with 82-kDa ChAT and/or SATB1 association by ChIP-seqADAM10ADAM12ADAM17APBA2 (x11β)APBB1APBB2APPAPPBP2NAE1RTN1

Paper: PMC4823725
